Source: Rummagene, which extracts columns of genes from supplementary tables. Genes are given as human symbols even where the study used another organism, and not in the table's order.

Genes (14): ZEB1 CLDN1 SNAI1 ZEB2 MMP2 KRT5 KRT8 KRT18 VIM TJP1 FOXC2 MMP9 DSP FN1
Column: 41467_2024_51488_MOESM1_ESM.pdf-0-Gene

Genes (13): ITGB1BP1 ITGB5 ITGB2 ITGA6 ITGB3 ITGA1 ITGB8 ITGA2 ITGA3 ITGAV ITGB1 ITGA10 ITGA5
Column: 41467_2024_51488_MOESM1_ESM.pdf-1-Gene

Paper: PMC11336179
